Paper: PMC11415649
Source: Rummagene, which extracts columns of genes from supplementary tables. Genes are given as human symbols even where the study used another organism, and not in the table's order.

Column: mmc2.pdf-0-Gene
Genes (35): ARG1 ATR ALPK3 ARHGAP35 ATM ACSL4 AQP4 ADAMTS1 ALB AHR APOA1 AKR1C1 AKT1 LMTK1 ABCB1 AHCY ALDH18A1 AREG ABL1 AVEN ANXA1 APOBEC3B ARAF AKT2 ATF3 ALK ALDOA APEX1 ANXA5 AURKC ANP32A APC ATP5PD ANKK1 ACVR1C

Column: mmc2.pdf-1-Gene
Genes (41): CTNNB1 CSF3 CSNK1E BTK CD9 CDH13 BMX CAPG CDC42BPB CMTR2 CERT1 CD74 CASP8 BMP2K CLPTM1L CDKN2B CYP2A13 CHGA CST6 CASK BRAF BIRC5 CORO1C CDKN2A CCT5 BRSK1 DCLK3 CHFR DAPK1 BAP1 CSF1R CSRP3 CYLD CAMK4 CYP2E1 BZW2 CXCL8 CAT CARD18 AXL CREBBP

Column: mmc2.pdf-2-Gene
Genes (41): EIF2AK2 ENO2 FKBP11 FASTK FLT1 ENO1 EGFR ERBB4 GAPDH ERP29 EP300 EIF2B5 FGFR3 ERN1 EML4 ERBB2 FASN FGF9 EPHA2 DUSP3 EPHA3 FASLG GAR1 FOXO3 EPHA8 EIF3E GART FOXM1 FGFR1 FGFR2 FYN EPHA5 GCLC ERCC1 FGFR4 FBL EIF2B1 ERGIC3 EIF2B4 FHIT EIF2AK1

Column: mmc2.pdf-3-Gene
Genes (40): GNG11 GSTP1 GIPR HNRNPA1 JUNB IMPDH2 KDM1A IL6R KDR KIT IPO5 GNPNAT1 ITGB4 HSD17B10 GSTM2 H1-10 GRWD1 IPO4 KEAP1 GOLM1 HELLS KIF5B HES1 HK1 HK2 KSR2 IRF1 KPNA2 IRAK2 KRAS HMGB2 HRAS IGF1R IRAK1 INSRR IL10 ITGB1 HSPB1 GUCY2F KLF5

Column: mmc2.pdf-4-Gene
Genes (41): MAP2K1 MTOR MOS MAP2K2 MT3 LMNB1 MS4A1 NAA10 MSH6 NFE2L2 NDRG1 MYC MAST4 MAP2K4 MDM2 MAP4K3 MYLK4 MKI67 MSH3 LDHA MLH1 MAP3K2 MAPK14 LMTK2 NCOA3 LATS2 MXRA5 LMNA MMP11 MET MRPL12 NUCLEOLIN LATS1 MRPS5 LGALS1 MMP1 NEK1 MYO18B MEN1 MMP9 MAP3K15

Column: mmc2.pdf-5-Gene
Genes (41): PAK5 PIK3CA PGAM1 POLR1D NTRK2 NOP56 NTRK3 PABPC4 PSKH2 NPM1 PPP3CA NUDT21 PIGN PRDX1 PSAT1 PPIA PHGDH PRR13 PRAME NOTCH1 PLBD1 OSMR NOTCH3 NPM3 NQO1 NNAT PHLDA2 PTEN PRKN NKX2-1 PRKD2 OGG1 PCBD1 PLK1 NRAS NIM1K NOP58 PRKDC PPAN OXTR PLK2

Column: mmc2.pdf-6-Gene
Genes (41): RB1 SLC34A2 SDC4 RCL1 RPS6KA6 SATB1 RBM7 RASSF1 SFN SGK2 RASA1 PTHLH RRM2 SFTPC RET RRAD PXN SHMT2 SELENOS RRM1 RPL36A RFC4 RECK ROS1 RARB SLC15A2 RPL27A SHMT1 RPSA RANGRF SLC19A1 RPL10A RPL13A RAF1 RRS1 SCYL2 RHEB PYCARD SFXN1 RPS6KC1 SLC67A1

Column: mmc2.pdf-7-Gene
Genes (41): TP63 SUCLG2 SLC4A4 TTBK1 TOP2A TIMM10 STK39 TTF1 SOD2 SLC4A7 SOS1 STK33 TK1 TRPM6 TERT TRIB1 STRBP SLK TEC SRM SYP TAF1L TGFA TNK1 SMARCC1 TRRAP SMARCA4 TRIM24 TPI1 SRR SOX2 TRIM33 TP53 STAT3 TF STK11 TNK2 TOMM40 TNFSF10 TAOK3 SNRPG

Column: mmc2.pdf-8-Gene
Genes (15): XRCC5 UCK2 TTN XRCC6 WNK3 VAV1 DDR1 UCHL1 XPC VEGFA WNK1 DDR2 DOT1L ULK1 TYMS
